Paper: PMC11666576
Gene lists read by software from the paper's tables and supplementary files (Rummagene). Names were converted to human gene symbols, whatever the organism studied; row order is not kept.

Column: 41698_2024_Article_767.nxml-Table_1-Gene_symbol
Genes (18): BCAM COL2A1 COL6A1 DLST FBLN1 ITGA6 MAPK1 MATN2 NBAS NDRG2 PDCD5 PDHX PSMB1 PSMC3 PSMC5 PSMD7 SERPINA1 SERPINB12
